Source: Rummagene, which extracts columns of genes from supplementary tables. Genes are given as human symbols even where the study used another organism, and not in the table's order.

Genes (40): APC, ARID1B, ATM, BCOR, BRCA2, CDK4, CDKN2A, CDKN2B, CREBBP, EGFR, FANCA, GRIN2A, KDR, KIT, KMT2B, KMT2D, LRP1B, MDM2, MKI67, NCOR2, NOTCH1, PCLO, PDGFRA, PIK3CA, PIK3R1, PLCG2, PRKDC, PTEN, RB1, RECQL4, RELN, ROS1, SETD2, SPEN, STAG2, SYNE1, TERT, TP53, TSC2, WDR90
Column: 40478_2024_1875_MOESM5_ESM.xlsx-Supplementary_Table_2-B

Genes (169): ABCA13, ABCB1, ABCC9, ADGRV1, AGAP2, AHNAK2, AKAP9, ARHGAP9, ARHGEF25, ATAD1, ATP23, AVIL, AVL9, B4GALNT1, CAAP1, CALCR, CCT6A, CDK4, CDKN2A, CDKN2B, CDKN2C, CHCHD2, CHIC2, CLOCK, CNTNAP2, COL1A2, COL6A3, CPM, CTDSP2, CYP27B1, CYP2E1, DCTN2, DCUN1D4, DDIT3, DMD, DMRTA1, DNAH2, DNAH5, DTX3, ECHS1, EEF1AKMT3, EGFR, ELAVL2, EQTN, ETNK2, FIP1L1, FKBP9, FLG, FOCAD, FRAS1, FRG2B, FRYL, GALNT17, GLI1, GOLT1A, GSX2, HACD4, HMCN1, IFNA1, IFNA10, IFNA13, IFNA14, IFNA16, IFNA17, IFNA2, IFNA21, IFNA4, IFNA5, IFNA6, IFNA7, IFNA8, IFNB1, IFNE, IFNK, IFNW1, IFT74, INHBC, INHBE, IZUMO3, KDR, KEL, KIF5A, KISS1, KIT, KLHL9, KLLN, KMT2C, LANCL2, LINGO2, LNX1, LRP1, LRP2, LRRC19, LRRC66, LRRN2, MARCHF9, MARS1, MBD6, MDM2, MDM4, METTL1, MLLT3, MOB3B, MRPS17, MTAP, MTG1, MUC16, MUC17, MUC4, NFASC, NIPSNAP2, NUP107, NUPR2, OBSCN, OS9, PAOX, PCLO, PDGFRA, PHKG1, PIK3C2B, PIK3CA, PIK3R1, PIP4K2C, PKHD1, PLAA, PLEKHA6, POM121L12, PPP1R15B, PSPH, PTEN, R3HDM2, RASL11B, RB1, REN, RNLS, RYR2, RYR3, SAMD9, SCFD2, SDK1, SEC61G, SEMA3C, SEPTIN14, SGCB, SLC24A2, SLC35E3, SOX13, SPATA18, SPRN, SPTA1, SRD5A3, STAG2, SUMF2, SYCE1, SYNE1, TCHH, TEK, TP53, TSFM, TSPAN31, TTN, TUSC1, USH2A, USP46, VOPP1, VSTM2A, ZNF479, ZNF713, ZNF716
Column: 40478_2024_1875_MOESM5_ESM.xlsx-Supplementary_Table_3-B

Genes (206): ABCA13, ACER2, ADAMTS20, ADCY1, AGAP2, AGL, AMDHD1, ARHGAP5, ARHGAP9, ARHGEF25, ASZ1, ATAD1, ATP10A, ATP23, ATP4A, ATRX, AVIL, B4GALNT1, BEST3, BRAF, CAAP1, CACNA2D1, CALN1, CBARP, CCDC158, CCM2, CCT2, CCT6A, CD36, CDH18, CDK4, CDKN2A, CDKN2B, CDKN2C, CHCHD2, CHIC2, CNOT1, CNTNAP2, COA1, COBL, CPM, CRACD, CROT, CSMD3, CTDSP2, CTNNA2, CUL7, CYP27B1, DCTN2, DDC, DDIT3, DDX56, DMRTA1, DNAH11, DNAH9, DNHD1, DNMBP, DOCK6, DSG4, DTD2, DTX3, EEF1AKMT3, EGFR, ELAVL2, EPHA6, EQTN, ERVMER34-1, EXOC1, FAF1, FIGNL1, FIP1L1, FLG, FNDC1, FOCAD, FRK, GLI1, GNAT3, GOLT1A, GRB10, GSX2, HACD4, HCN1, HECW1, HMCN1, IFNA1, IFNA10, IFNA13, IFNA14, IFNA16, IFNA17, IFNA2, IFNA21, IFNA4, IFNA5, IFNA6, IFNA7, IFNA8, IFNB1, IFNE, IFNK, IFNW1, IFT74, IKZF1, ITGBL1, IZUMO3, KCTD7, KDR, KIF5A, KISS1, KIT, KLHL9, KLLN, LANCL2, LNX1, LRP2, LRRC10, LRRC19, LRRIQ1, LRRN2, LTBP4, MAGEC1, MARCHF9, MARS1, MBD6, MDM2, MDM4, METTL1, MEX3D, MGAT4C, MLLT3, MOB3B, MRPS17, MSH4, MTAP, MUC16, MUC17, MUC4, MXRA5, MYH1, MYRFL, NACAD, NFASC, NIPSNAP2, NPC1L1, NUDCD3, NUP107, NUPR2, OS9, PARP4, PCLO, PDGFRA, PHKG1, PIEZO2, PIK3C2B, PIK3CA, PIK3R1, PIP4K2C, PKHD1, PKHD1L1, PLAA, PLEKHA6, POM121C, POM121L12, PPP1R15B, PSG4, PSG9, PSPH, PTEN, PTPRR, RAB3IP, RABGEF1, RASL11B, RB1, RNLS, RPL5, RYR2, RYR3, SCFD2, SEC61G, SEMA3E, SEPTIN14, SETD2, SLC24A2, SLC35E3, SPMIP7, SUMF2, TEK, THBS1, TNS3, TP53, TPST1, TSFM, TSPAN31, TTN, TUSC1, TYW1, USH2A, USP46, VOPP1, VSTM2A, XPOT, ZNF479, ZNF713, ZNF716, ZNF727, ZPBP
Column: 40478_2024_1875_MOESM5_ESM.xlsx-Supplementary_Table_4-B

Genes (42): ASXL1, ATM, BCOR, BCR, BLM, BRCA2, BRIP1, CD22, CDK4, CDKN2A, CDKN2B, CDKN2C, EGFR, FANCA, FLT4, HDAC4, HDAC7, IRS2, KDR, KMT2D, LEF1, LRP1B, MDM2, MET, MKI67, MLH1, MSH6, NLRP1, PCLO, PDGFRA, PIK3C2B, PIK3CA, PRKDC, PTEN, RELN, RICTOR, ROS1, STAG2, SYNE1, TERT, TP53, TYK2
Column: 40478_2024_1875_MOESM5_ESM.xlsx-Supplementary_Table_9-B

Paper: PMC11520828
